Source: Rummagene, which extracts columns of genes from supplementary tables. Genes are given as human symbols even where the study used another organism, and not in the table's order.

Genes (8): KLHL3, CELSR2, FTO, SLC22A3, LPA, ABO, BAG3, ATXN2
Column: fgene-12-771044.nxml--Nearby_gene
Caption: at genome-wide significance were first identified, and one weak genetic variant (rs4135240) was excluded (**Table 1**)  Included SNPs that are significantly associated with heart failureSECELSR2PITX2, FAM241AKLHL3SLC22A3LPACDKN1A, DINOLABOCDKN2B-AS1SYNPO2L, AGAP5BAG3ATXN2FTO

Paper: PMC8666512
